Paper: PMC12821640
Source: Rummagene, which extracts columns of genes from supplementary tables. Genes are given as human symbols even where the study used another organism, and not in the table's order.

Column: medsci-14-00021.nxml-Table_2-Marker_Gene_Signature
Genes (9): POLR1D, PROM1, PTGR1, RPL35A, P4HA1, CD44, PGK1, ALDH1A1, ADM
